Source: Rummagene, which extracts columns of genes from supplementary tables. Genes are given as human symbols even where the study used another organism, and not in the table's order.

Genes (10): CCL2 CCL3 CXCL1 CXCL2 CXCL3 CXCL5 IL17C S100A7 S100A8 S100A9
Column: 41467_2022_32196_MOESM4_ESM.xlsx-Supplementary_Fig_7-Supplementary_Fig_7a

Paper: PMC9437001
